Paper: PMC6829871
Gene lists read by software from the paper's tables and supplementary files (Rummagene). Names were converted to human gene symbols, whatever the organism studied; row order is not kept.

Column: ijms-20-05188.nxml--Gene_Symbol
Caption: Barcelona, Spain. A list of specific primers and optimized PCR conditions are given in **Table 4**  Oligonucleotides used for Q-PCR analysisER stress markersATF4BIPCHOPEDEMGRP94sXBP1CytokinesCXCL1IL1αIL1βIL6MCP1TGFαTNFαOxidative Stress MarkersCOX1GPX1NOX2SOD1SOD3Housekeeping GenesActBB2M
Genes (13): ATF4, HSP90B1, DDIT3, GPX1, SOD1, CXCL1, CYBB, MT-CO1, B2M, IL6, SOD3, CCL2, EDEM1
